Paper: PMC8524951
Source: Rummagene, which extracts columns of genes from supplementary tables. Genes are given as human symbols even where the study used another organism, and not in the table's order.

Column: 12935_2021_2246_MOESM10_ESM.docx-0-Protein
Caption: knockdown. As shown in Fig. 7, a total of 265 DEPs were identified, including 2**10**  Additional file 10: Table S7. The 210 up-regulatedexpressed proteins in iTRAQ methodology
Genes (70): ABHD3 ADISSP APOH ARFIP1 ARMC10 CAMSAP2 CARNMT1 CASP2 CDC26 CDC42BPG CDKAL1 CYBA DERL1 DHPS DYRK1A FAM177A1 FKBP15 G3BP2 GCC2 GET4 GPATCH8 H1-4 HJURP HLA-B HS6ST2 KAT7 KNL1 LPCAT3 LRRC20 MARCHF5 MED13 MED18 MKRN2 MOCS3 MPP7 MRPL53 MRPS17 MT-ATP6 MYCBP2 MYL12A MYO19 NAA15 NDC1 NFKBIB NISCH PABIR2 PDE6D PIP5K1A PKD1 RAB12 RAB40C RB1CC1 REEP4 RIMOC1 RNASEH1 RPS14 SERPINA7 SLC1A5 SLC9A6 SMAD3 SMARCAD1 SPAG7 STX7 SUMO3 SVIL UBE2V1 XPO4 ZCCHC8 ZNF346 ZZEF1

Column: 12935_2021_2246_MOESM10_ESM.docx-0-Protein_1
Caption: knockdown. As shown in Fig. 7, a total of 265 DEPs were identified, including 2**10**  Additional file 10: Table S7. The 210 up-regulatedexpressed proteins in iTRAQ methodology
Genes (70): ARHGAP10 ARHGEF10 ATG12 BET1L CAMK1D CIAO3 CSRP2 DCP1A DCP1B DHX40 DNLZ EEF1AKMT4 FECH FERMT1 GINS3 GMFB GPR108 GSK3A H2AC14 H3-7 HELZ HMGN1 HOOK3 IKBKG INTS4 KHDRBS3 KIFAP3 LAMP2 LPCAT1 LRCH1 LRRFIP2 MCRIP1 MID1 NAA30 NCAPD3 NDUFAF1 NPC1 NT5C3A NUF2 PEX5 PHLDB3 PKN2 PPCDC PRPF38B PRPF39 RAB22A RBM47 RFC1 RNF14 SACK1D SHC1 SIRT6 SLC38A1 SLC4A2 SRFBP1 STK38L SYNE2 TEAD1 TMED9 TRIM24 TRIO TSLIG1 TUBGCP4 UHRF2 UNG USP32 USP33 VGF VPS37C ZCCHC3

Column: 12935_2021_2246_MOESM10_ESM.docx-0-Protein_2
Caption: knockdown. As shown in Fig. 7, a total of 265 DEPs were identified, including 2**10**  Additional file 10: Table S7. The 210 up-regulatedexpressed proteins in iTRAQ methodology
Genes (70): A2M ABCD3 ACTR5 ARHGAP35 ARHGEF18 ARPP19 ATP6V1F BCS1L C18orf32 CEP85 CHTOP CNOT10 CNOT7 COX20 DCTN4 DHX35 DMAC2 DVL1 EIF2AK4 EIF2B5 EMC4 EMD ERMP1 ERO1A EXOSC3 FAM162A FAM3C FDFT1 FTL GGA3 GSTO2 H1-0 H1-2 H4C15 HBA1 IVNS1ABP KDSR KNSTRN LEMD2 LONP2 MT-ND2 MYADM MYO5C NDUFB1 NFIC PALS1 PBXIP1 PHKA2 PREB PTGR2 PTPMT1 QRSL1 RGP1 RPP25L SEPTIN5 SLC12A2 SORBS3 SRPRB SSR4 STBD1 TFRC TLCD1 TMEM43 TMTC3 TMX3 TONSL TOP1 VPS50 YIPF6 ZNF428

Column: 12935_2021_2246_MOESM11_ESM.docx-0-Gene_sample
Caption: suppression in CRC, iTRAQ methodology was applied to identify differentially expressed proteins (DEPs) in HCT**11**  Additional file 11: Table S8. The top 10 hub genes in the protein-protein interaction (PPI) network
Genes (9): DYRK1A GSK3A HELZ IRAK1 MYO5B NVL PKN2 SYNE2 TMX3

Column: 12935_2021_2246_MOESM4_ESM.doc-0-Gene
Caption: shRNA lentivirus targeting 8 DEGs (the sequences of shRNAs are listed in Additional file **4**)  Additional file 4: Table S1. Oligonucleotidesequences for shRNA
Genes (7): CTPS1 DNAAF11 JPH1 LRP8 LY6G6F PLEKHG4 SNTB1

Column: 12935_2021_2246_MOESM9_ESM.docx-0-Protein
Caption: proteins (fold change ≥ 1.5, P < 0.05) (all were listed in Additional file **9**)  Additional file 9: Table S6. The 55 down-regulated expressed proteins in iTRAQ methodology
Genes (19): AGO1 AIDA ARK2N CCNY CHURC1 DDX59 GALNT3 IGBP1 IRAK1 LRRC8E MTM1 NAA16 NVL POLE3 PRCC RBM33 RBPJ STEEP1 TOR1A

Column: 12935_2021_2246_MOESM9_ESM.docx-0-Protein_1
Caption: proteins (fold change ≥ 1.5, P < 0.05) (all were listed in Additional file **9**)  Additional file 9: Table S6. The 55 down-regulated expressed proteins in iTRAQ methodology
Genes (18): ABR ACP1 ADA BSDC1 GMNN KLHL11 KLHL26 MAPK13 MBOAT7 MRPL34 MYO5B SH3BP5L SSU72 STK38 TASOR2 TRPC4AP WBP4 ZDHHC20

Column: 12935_2021_2246_MOESM9_ESM.docx-0-Protein_2
Caption: proteins (fold change ≥ 1.5, P < 0.05) (all were listed in Additional file **9**)  Additional file 9: Table S6. The 55 down-regulated expressed proteins in iTRAQ methodology
Genes (18): CALB2 CD47 CD55 ELAC1 FAM114A1 FEM1C GPR107 MINPP1 OCIAD2 PPP1R12C RSF1 S100A4 SAP30 SGTA SP100 STARD10 TJAP1 YPEL5
